Paper: PMC9535846
Gene lists read by software from the paper's tables and supplementary files (Rummagene). Names were converted to human gene symbols, whatever the organism studied; row order is not kept.

Column: 12974_2022_2604_MOESM2_ESM.xlsx-Table_S2-Unnamed_1
Caption: genes by sex (sDEG) in our control discovery microglia snRNA-seq data set using MAST [4**2**]  Additional file 2: Table S1. Sexually differentially expressed genes in the microglial nuclei. Table S2. Genes comprising each of the IR-AD gene sets. Table S3. Sexually differentially expressed genes between the F- and M-MCs. Table S4. GSVA of IR-AD gene sets between Flo- and Fhi-MDMs results. Table S5. Sexually differentially expressed genes between the Flo- and M-MDMs. Table S6. Sexually differentially expressed reactome pathways between the Flo- and M-MDMs. Table S7. Differentially expressed reactome pathways between the Flo- and Fhi-MDMs. Table S8. Smith et al. [39], sample specific metadata. Table S9. Reactome gene sets used for the analysis of the MDMs
Genes (591): A2M ABCC3 ABHD4 ABI3 ADAMTSL4 ADCY7 ADD3 ADIPOR1 ADORA3 ADSS1 AIF1 AKR1A1 ALDH1L2 ALDOC AMZ1 ANGPT1 ANXA2 ANXA3 ANXA4 ANXA5 APBB1IP APOBEC1 APOBEC3B APOD APOE AQP4 ARHGAP30 ARHGDIB ARPC1B ASAH1 ASAP3 ASB10 ASPG ATF3 ATP5MF ATP6V1F AXL B2M B4GALT1 BAIAP2L2 BATF3 BAZ1A BCL2A1 BIN2 BLNK BMP2K BST2 BTF3 BTK C1QA C1QB C1QC C3AR1 C4A C4B CACNA2D4 CADM4 CAPG CAPN3 CAPNS1 CASP8 CAT CCL15 CCL23 CD14 CD151 CD180 CD200R1L CD274 CD300LF CD33 CD37 CD48 CD52 CD53 CD63 CD74 CD81 CD82 CD83 CD84 CD86 CD9 CEBPA CEBPG CERS2 CFH CH25H CHI3L1 CLDN11 CLEC5A CLEC7A CLIC1 CLN3 CLTA CLU CMKLR1 CMTM6 CNDP2 CNN3 COL16A1 COL27A1 COX7A2L CREG1 CSF1 CSF1R CSF2RB CSF3R CST3 CST7 CSTB CTDSP1 CTSA CTSB CTSC CTSD CTSE CTSH CTSS CTSV CTSZ CTTNBP2NL CX3CR1 CXCL16 CYB5R3 CYBA CYBRD1 CYP4V2 CYTH4 DBI DBNDD2 DDAH1 DDAH2 DDX60 DERA DHRS1 DNASE2 DNM2 DOCK2 DOCK8 DTX3L EEF1A1 EEF1B2 EEIG2 EIF3H ELF4 ELK3 ENTPD1 ERAP1 EVI2A F11R FABP5 FAM111A FAU FBXW4 FCER1G FCGR1A FCGR2A FCGR2B FDPS FERMT3 FES FGFRL1 FIS1 FKBP9 FLNC FMNL3 FNIP2 FRMD8 FTH1 FTL FUCA1 FUCA2 FXYD1 FYB1 GABARAP GALNT6 GBP6 GCNT1 GCSH GFAP GLIPR2 GLTP GM2A GNAI2 GNG12 GNG5 GNGT2 GNS GPAM GPC2 GPNMB GPR183 GPR34 GPR37L1 GPR65 GPR84 GPSM3 GPX1 GPX4 GRN GSN GSTM5 GUSB HAVCR2 HCAR2 HCAR3 HCLS1 HEXA HEXB HIF1A HK2 HK3 HLA-A HLA-DMB HLA-E HNRNPF HPGD HPGDS HPSE HSBP1 HSPB6 HVCN1 ICAM1 IFIT3 IFITM3 IFNAR2 IGF1 IKZF1 IL10RA IL13RA1 IL21R IL33 IL4R INPP5D IRAG2 IRF5 IRF8 IRGM ITGAM ITGAX ITGB2 ITGB3 ITGB5 ITPKB ITPRIPL2 KCNE5 KCNK6 KLHL6 LAG3 LAIR1 LAMP1 LAMP2 LAP3 LAPTM4A LAPTM5 LAT2 LCP1 LCP2 LGALS13 LGALS16 LGALS3 LGALS3BP LGALS9B LGI4 LGMN LILRA4 LILRA5 LILRA6 LILRB3 LILRB4 LILRB5 LITAF LMO2 LOC102725035 LOC107987425 LOC107987462 LOX LPCAT2 LPL LPXN LRIG1 LSP1 LY86 LYL1 LYN LYZ M6PR MAFB MAG MAMDC2 MAN2B1 MAN2B2 MAPK3 MAPKAPK2 MCUR1 MFAP3L MFSD1 MGST1 MLC1 MLPH MLXIPL MOG MPEG1 MPST MRC2 MSN MYLIP MYO1E MYO1F NAAA NAGLU NAIP NCF1 NCF2 NCKAP1L NECAP2 NEK6 NENF NFAM1 NFATC1 NFE2L2 NLRC5 NLRP3 NME1 NME2 NPC2 NPEPL1 NSA2 NSDHL OLFML3 OSMR OSTF1 P2RY12 P2RY13 P2RY6 P4HA3 PABPC1 PABPC3 PARP3 PARP9 PARVG PBXIP1 PCTP PDCD1 PDE3B PDPN PFDN5 PIK3AP1 PIK3CG PIK3R5 PLA2G15 PLAU PLCB2 PLCE1 PLCG2 PLD4 PLEK PLIN2 PLXDC2 PLXNB2 PMP22 PNP POLR2F PPCDC PPP1R14B PPP1R18 PRCP PRDX1 PRDX4 PRDX6 PROS1 PSAT1 PSD4 PSMB8 PSMB9 PSME2 PTGS1 PTPN18 PTPN6 PTPRC PTTG1IP PYCARD QDPR RAB31 RAB3IL1 RAC2 RASAL3 RASGRP3 RASSF2 RASSF4 RGS10 RHOA RHOC RHOG RHOH RINL RNASE4 RPL10 RPL10A RPL11 RPL12 RPL13 RPL13A RPL14 RPL15 RPL17 RPL18 RPL18A RPL19 RPL21 RPL22 RPL23 RPL24 RPL27 RPL27A RPL28 RPL29 RPL3 RPL31 RPL32 RPL35 RPL35A RPL36 RPL36A RPL37 RPL37A RPL38 RPL39 RPL4 RPL5 RPL6 RPL7 RPL7A RPL8 RPL9 RPLP0 RPLP1 RPLP2 RPS10 RPS11 RPS12 RPS13 RPS14 RPS15 RPS15A RPS16 RPS17 RPS18 RPS19 RPS2 RPS20 RPS21 RPS23 RPS24 RPS25 RPS26 RPS27A RPS28 RPS29 RPS3 RPS3A RPS4Y1 RPS5 RPS6 RPS7 RPS9 RRBP1 RUNX1 S100A1 S100A13 S100A16 S100A4 S100A6 S100B SALL1 SAMSN1 SASH3 SAT1 SBNO2 SCAMP2 SCG3 SCP2 SCPEP1 SCRG1 SELPLG SEMA4D SERF2 SERP1 SERPINA3 SERPINE2 SERPINF2 SFT2D2 SGCE SGPL1 SH3BP2 SIGLEC6 SIGLEC8 SIRT2 SLAMF9 SLC11A1 SLC14A1 SLC15A3 SLC1A3 SLC25A45 SLC29A3 SLC2A5 SLC37A2 SLC39A1 SLC39A14 SLC44A1 SLCO2B1 SLFN13 SNX17 SNX18 SNX20 SNX5 SORD SOWAHC SPARC SPI1 SRGN SRI ST14 STAT1 STAT3 STOM SUCLG2 SUN2 SYK SYNGR2 SYS1 TAF13 TALDO1 TAPBP TBXAS1 TCIRG1 TCN2 TEAD3 TEC TF TGFB1 TGFBR1 TGFBR2 TGIF1 TGM1 TIFAB TIMM8B TIPE2 TLN1 TLR2 TLR7 TMBIM1 TMBIM6 TMED3 TMEM106A TMEM119 TMEM123 TMEM176A TMEM176B TMEM223 TMEM258 TMSB4X TNFRSF1A TNFRSF1B TNNI2 TOR3A TPP1 TPRN TPT1 TRAF3IP3 TREM2 TREML2 TRIM14 TRIM5 TSC22D4 TSPO TST TYROBP UBA52 UBA7 UCP2 UNC93B1 VAMP8 VAV1 VIM VWA5A WAS WDFY4 WIPF1 ZNF34

Column: 12974_2022_2604_MOESM2_ESM.xlsx-Table_S2-Unnamed_2
Genes (254): ABCD2 ACACA ADSS1 AKR1A1 ALDOA ANKH ANXA4 ANXA5 APBB2 APLP2 APOE ARHGAP24 ARL11 ASPH ATF3 ATP1A3 ATP1B3 ATP6V1A ATP6V1B2 ATP6V1C1 ATXN10 AXL B2M BAIAP2L2 BST2 C3AR1 CADM1 CAPG CCL15 CCL2 CCL23 CCL3 CCL3L1 CCL3L3 CCL4 CCL4L1 CCL4L2 CD14 CD34 CD48 CD52 CD63 CD74 CD83 CD9 CH25H CLEC7A CNDP2 COLGALT1 CORO1C COX4I1 COX6A2 CPQ CREG1 CRIP1 CRLF2 CSF1 CSF2RA CST7 CSTB CTSA CTSB CTSD CTSE CTSS CTSV CTSZ CXCL16 CYB5R1 DEGS1 DGKZ DNAJB14 DPP7 ECHS1 EEF1A1 EEF1B2 EEF2 EIF3F ENO1 EPHX1 FABP5 FAM20C FAU FGF13 FTH1 FTL FUCA1 FXYD5 GAA GAPDH GBA1 GCNT2 GGH GLB1 GLIPR1 GLMP GLTP GM2A GNG12 GOT1 GPI GPR65 GPR84 GRN GUSB HACD2 HCAR2 HCAR3 HEXA HIF1A HLA-A HLA-DQA1 HLA-DQB1 HLA-DQB2 HLA-DRB5 HLA-E HLA-G HMOX1 IFI16 IFI27L2 IFITM1 IFITM2 IFITM3 IGF1 ITGAX KCNJ2 KIAA1217 KLHL6 LAG3 LAMP1 LAMP2 LAT2 LDHA LGALS3BP LILRB4 LIPA LOC112694756 LPL LRPAP1 LSP1 LY86 LY9 LYZ MIF MILR1 MSMO1 MT1A MT1E MYO1E MYO1F MYO5A NAGLU NCEH1 NDUFA1 NPC2 NPM1 NRP1 OAS1 OR5V1 P2RX4 PDCD1 PEA15 PFKFB3 PFKL PKM PLAU PLAUR PLBD2 PLD3 PLEK PLEKHA1 PLEKHB2 PLEKHH2 PLEKHM2 PLIN2 PLPP1 PLXDC2 PMP22 PPT1 PRDX1 PRDX4 PSAT1 PTPRC RACK1 RAMP1 RENBP RPL10 RPL10A RPL11 RPL12 RPL13 RPL14 RPL18A RPL19 RPL21 RPL23 RPL3 RPL4 RPL6 RPL8 RPL9 RPLP0 RPLP1 RPS14 RPS16 RPS19 RPS2 RPS20 RPS23 RPS24 RPS27A RPS28 RPS3 RPS4Y1 RPS5 RPS6 RTCB SAMSN1 SCARB1 SCPEP1 SDC3 SDCBP SDF2L1 SDF4 SERPINE2 SIGLEC6 SIGLEC8 SLAMF9 SLC11A1 SLC16A3 SLC2A1 SOAT1 SP140 SPP1 SRGN SSR4 ST14 ST8SIA6 SULF2 SYNGR1 TIMP2 TLR2 TMED3 TMEM176A TNFSF8 TPD52 TPI1 TPM4 TREM2 TSPO TYROBP UAP1L1 UCP2 VPS13C

Column: 12974_2022_2604_MOESM2_ESM.xlsx-Table_S2-Unnamed_3
Genes (8): APP CAPN1 CAPNS1 CAPNS2 CDK5 CDK5R1 GSK3B PPP2CA

Column: 12974_2022_2604_MOESM2_ESM.xlsx-Table_S2-Unnamed_4
Genes (1779): ABCA2 ABCA3 ABCB6 ABCB8 ABCD2 ABCF1 ABHD10 ABHD11 ABHD12 ABHD16A ABI1 ACACA ACADL ACADSB ACADVL ACD ACER3 ACHE ACOX3 ACSL5 ACTN4 ACY1 ADAM9 ADAMTS1 ADAR ADARB1 ADCK1 ADCK5 ADIPOR1 ADIPOR2 ADO AGA AGL AGPAT2 AGPAT5 AGTRAP AHDC1 AIG1 AIMP1 AIP AKAP8 AKAP8L AKR1E2 AKR7A2 AKT1 AKT3 ALDH16A1 ALDOA ALG1 ALG10 ALG10B ALG1L2 ALPK1 ALS2 AMACR AMBRA1 AMMECR1L AMZ1 ANAPC5 ANGPTL7 ANKH ANKIB1 ANKRA2 ANKRD12 ANKRD16 ANKRD40 ANXA3 ANXA4 AP2S1 AP3D1 AP3M1 AP4B1 APAF1 APBB2 APBB3 APEX1 APLP2 APOE APRT ARAF ARAP1 ARAP2 ARF3 ARF5 ARFGEF2 ARHGAP26 ARHGDIA ARHGEF7 ARID4B ARIH1 ARL11 ARL15 ARL2BP ARL3 ARL5A ARL6IP5 ARMC10 ARMCX3 ARNT ARPC1A ARPC1B ARPC2 ARPC3 ARPC5 ARPC5L ARPP19 ARRDC2 ARRDC4 AS3MT ASAP1 ASB10 ASB7 ASCC3 ASL ASPNAT ASXL1 ATAD2B ATAD3A ATF3 ATF7 ATG2B ATG4A ATG5 ATG7 ATN1 ATOX1 ATP11C ATP13A1 ATP1B3 ATP5F1A ATP5F1B ATP5F1C ATP5F1D ATP5F1E ATP5ME ATP5MF ATP5PD ATP5PF ATP5PO ATP6AP1 ATP6V0B ATP6V0C ATP6V0D1 ATP6V0E1 ATP6V1A ATP6V1C1 ATP6V1E1 ATP6V1F ATP6V1G1 ATP6V1H ATP7A ATP8B2 ATPAF2 ATRN ATXN10 AURKAIP1 AXL AZIN1 B2M B3GALNT1 B3GAT3 BACH1 BAG1 BAIAP2L2 BANF1 BBIP1 BCAP31 BCDIN3D BCKDK BCL2 BCL2A1 BCORL1 BECN1 BIN3 BIRC5 BLOC1S1 BLOC1S2 BLTP2 BLTP3A BLVRA BOLA2 BOLA2B BPGM BRCC3 BSCL2 BSG BST2 BTAF1 BTBD3 BTBD7 C1QBP C2CD3 C3AR1 C5AR1 CACYBP CADM1 CALM1 CALM3 CALR CAMP CANT1 CAPG CAPN3 CAPN7 CAPNS1 CARD16 CARM1 CASP1 CAST CASZ1 CBR4 CBX6 CBX7 CCAR1 CCDC107 CCDC126 CCDC34 CCDC59 CCDC85B CCDC86 CCDC88A CCL15 CCL2 CCL23 CCL3 CCL3L1 CCL3L3 CCL4 CCL4L1 CCL4L2 CCND3 CCNL1 CCNY CCRL2 CCT2 CCT4 CCT5 CD14 CD151 CD180 CD22 CD300LD CD34 CD37 CD48 CD52 CD63 CD74 CD83 CD84 CD9 CD99L2 CDC16 CDC42BPA CDC42EP3 CDCA8 CDIPT CDK10 CDK19 CDK2AP2 CDK4 CDK6 CDKN1B CDKN2AIP CEBPA CENPB CENPC CENPE CETN2 CFL1 CH25H CHCHD1 CHD8 CHIC1 CHKB CHMP2A CHMP2B CHMP3 CHMP4B CHMP5 CHMP6 CHN2 CHORDC1 CHPF2 CHPT1 CHST1 CHST11 CHST12 CIB2 CIC CIRBP CKAP5 CLASRP CLCC1 CLCN3 CLCN7 CLEC7A CLIC1 CLINT1 CLIP1 CLIP2 CLN3 CLN5 CLN6 CLN8 CLPTM1L CLTA CLU CMPK1 CMTM3 CNDP2 CNIH2 CNNM2 CNOT4 CNOT7 CNPY2 CNRIP1 COL4A1 COMMD3 COPA COPE COPS2 COPS3 COPS6 COPZ1 COQ5 CORO1C CORO2A COTL1 COX17 COX18 COX4I1 COX5A COX6A1 COX6A2 COX6B1 COX6C COX7A2 COX7A2L COX7B COX7C COX8A CPD CPEB2 CPNE3 CPSF2 CPSF6 CRAT CRBN CREB3 CREB3L2 CREG1 CRIP1 CRIPT CRKL CRLF2 CRTAP CRTC2 CRYZ CS CSE1L CSF1 CSF2RA CSF2RB CSF3R CSNK1G2 CST7 CSTB CSTF2 CTDNEP1 CTNNA1 CTNNB1 CTR9 CTSA CTSB CTSC CTSD CTSH CTSS CTSV CTSZ CUTA CUX1 CWC15 CXCL16 CXXC1 CYB561D2 CYB5B CYB5D2 CYBA CYBB CYLD CYP4V2 DAAM1 DAD1 DAGLB DAZAP1 DBI DCAF7 DCLRE1B DCP2 DDI2 DDOST DDRGK1 DDX24 DDX28 DDX31 DEGS1 DEK DENND10 DENND2A DENR DERL1 DGCR2 DGKD DGKQ DGKZ DGUOK DHCR7 DHFR DHRS3 DHRS7 DHRS7B DHX32 DHX40 DHX9 DIS3 DIS3L2 DKC1 DLD DNAJB12 DNAJB14 DNAJC1 DNAJC13 DNAJC15 DNAJC5 DNASE2 DNHD1 DNMT3A DOCK1 DOK1 DPCD DPH2 DPM3 DPP7 DPY19L1 DPY19L4 DRAP1 DSTN DTD1 DTNBP1 DTYMK DUSP12 DUSP16 DUSP3 DYNC1LI2 DYNLT3 DZIP3 E2F6 EBAG9 EBPL ECHS1 ECI2 EDEM2 EDF1 EEF1A1 EEF1B2 EEF1D EEF1G EEF2 EFHD2 EFR3A EGLN1 EGR1 EGR2 EID1 EIF1AX EIF1AY EIF2A EIF2AK2 EIF2S1 EIF2S3 EIF3A EIF3B EIF3E EIF3F EIF3H EIF3I EIF3K EIF3M EIF4A1 EIF4B EIF4EBP1 EIF4EBP3 EIF4ENIF1 EIF4H EIF5 EIF5A EIF5AL1 EIF5B ELAC1 ELK3 ELL2 ELMOD2 ELOVL5 EMP3 ENDOG ENPP1 ENPP2 EPM2A EPRS1 EPS15 ERGIC3 ERO1B ERP29 ESD EVI2A EXT1 FAF2 FAM120A FAM13A FAM174A FAM193A FAM20C FAM3A FAM3C FAM50A FAM53A FAM76A FANCC FANCE FASTKD2 FAT3 FAU FBXO22 FBXW8 FCER1G FCGR2A FCGR2B FCGR2C FCGR3A FCGR3B FEM1A FEN1 FGD4 FGGY FGL2 FKBP2 FKBP8 FMC1-LUC7L2 FMO5 FNDC3A FNDC3B FOS FRMD8 FRRS1 FTH1 FTL FTO FUBP3 FUCA1 FUCA2 FUNDC2 FUS FXYD5 FXYD6 FYN FYRD1 G6PC3 G6PD GAA GABARAP GALC GALK1 GALNT3 GAMT GANAB GARRE1 GARS1 GBA1 GBE1 GBP6 GCC2 GCH1 GCSH GDE1 GDI2 GET3 GFER GFM1 GFUS GGA3 GGH GHITM GINS4 GKAP1 GLB1 GLB1L GLIPR1 GLOD4 GLRX3 GLRX5 GLTP GLUD1 GLUD2 GM2A GMPPA GMPS GNAQ GNAS GNG12 GNG5 GNPDA2 GNPTAB GNS GOLGA2 GOLGA3 GOLM2 GOLT1B GON4L GORASP2 GOT1 GPATCH8 GPCPD1 GPD2 GPI GPNMB GPR180 GPR65 GPR84 GPS2 GRAMD2B GRHPR GRINA GRN GSN GTF2A2 GTF2IRD1 GTF3C4 GTPBP6 GUF1 GUSB GYS1 H1-0 H2AJ HADH HADHB HAGHL HARBI1 HARS2 HAVCR2 HCFC1R1 HDAC11 HDAC2 HEATR3 HERC6 HERPUD2 HEXA HIF1A HINT1 HIPK1 HLA-A HLA-DMA HLA-DOB HLA-DQA1 HLA-DQB1 HLA-DQB2 HLA-DRB5 HLA-E HLA-G HMG20A HMGXB4 HNRNPUL1 HOMER1 HPRT1 HPS5 HSD17B10 HSD17B12 HSD17B4 HSF1 HSP90B1 HSPA9 HSPBP1 HSPE1 HTRA2 HUS1 HVCN1 HYI ICMT ID2 IDH1 IDH3A IER3IP1 IFI16 IFI27L2 IFIT1B IFIT2 IFIT3 IFNAR1 IFNAR2 IFRD1 IFT52 IGF1 IGSF8 IKBIP IKBKG IL13RA1 IL1B IL4I1 IL4R IL6ST ILDR2 ILKAP IMMP1L IMMT IMPACT INCENP INO80B INO80C INPP5A INPP5K INTS1 INTS3 IPCEF1 IQGAP2 IRAG2 IRAK1 IRF7 IRF8 ISCU ISG20 ISG20L2 ISOC1 ISY1-RAB43 ISYNA1 ITFG1 ITGA5 ITGAX ITGB1BP1 ITGB2 ITGB5 ITM2B ITM2C ITPKB ITPR1 JAGN1 JMY JOSD1 JTB KARS1 KCNJ2 KDM4A KEAP1 KHDRBS1 KHSRP KIAA1217 KIDINS220 KIF16B KIF5A KIFAP3 KITLG KLHDC10 KLHL36 KLHL5 KLHL6 KPNA3 KRIT1 LACTB2 LAG3 LAMB2 LAMP1 LAMP2 LAP3 LARP4B LARS1 LAT2 LBX2 LDAF1 LDHA LEPROTL1 LGALS3 LGALS3BP LGI2 LHFPL2 LIAS LILRA4 LILRA5 LILRA6 LILRB3 LILRB4 LILRB5 LIMA1 LIMD1 LIN54 LIN9 LIPA LITAF LMBRD1 LMBRD2 LMO2 LNPEP LOC102725035 LOC107987425 LOC107987462 LOC112694756 LPL LRPAP1 LRRC14 LRRC39 LRRC57 LRRC58 LRRC59 LRRC8D LRRCC1 LSP1 LUC7L2 LY86 LYAR LYRM2 LYVE1 LYZ LYZL4 LZIC LZTFL1 LZTR1 M6PR MAGED1 MAMDC2 MAN1C1 MAN2B1 MANF MAP2K1 MAP4K3 MAPK3 MAPRE2 MBD2 MBLAC2 MBP MCEE MCTP1 MDH2 MEA1 MEAF6 MED11 MED14 MED28 MED30 MED9 MEF2D MEGF8 MEIS1 METTL14 METTL15 METTL2A METTL2B MFAP1 MFGE8 MFN2 MFSD1 MGAT5 MIB2 MICAL2 MICAL3 MIER1 MIER2 MIF MIS12 MITF MKRN2 MLF2 MLPH MLX MMADHC MMGT1 MNT MOBP MON2 MOSPD2 MPDU1 MPEG1 MPHOSPH10 MPHOSPH9 MPP1 MRAS MRPL14 MRPL17 MRPL18 MRPL21 MRPL22 MRPL27 MRPL28 MRPL30 MRPL36 MRPL38 MRPL40 MRPL41 MRPL45 MRPL50 MRPL52 MRPL53 MRPL9 MRPS6 MRPS9 MRRF MSH6 MSL3 MSRA MT1A MT1E MTA1 MTAP MTF2 MTHFS MTMR10 MTMR2 MTMR6 MXI1 MYBBP1A MYL12B MYO1E MYO1F MYO9B MYSM1 NAA30 NAA35 NAA50 NAALAD2 NAGK NAGLU NAIP NAMPT NAP1L1 NAPA NAPG NASP NBR1 NCBP2AS2 NCEH1 NCOA7 NCSTN NDE1 NDFIP2 NDRG3 NDUFA10 NDUFA11 NDUFA13 NDUFA2 NDUFA3 NDUFA6 NDUFA8 NDUFAF4 NDUFB10 NDUFB11 NDUFB5 NDUFB6 NDUFB7 NDUFB9 NDUFS2 NDUFS6 NDUFV3 NEDD8 NEIL1 NEK6 NEMF NENF NEURL3 NF1 NFATC1 NFATC3 NFE2L2 NFIC NFS1 NFXL1 NFYA NFYC NHP2 NIBAN1 NIPSNAP3A NKTR NLRC5 NME1 NME2 NME3 NMI NNT NOL8 NOLC1 NOM1 NOP58 NPC2 NPEPPS NPFF NPM1 NPNT NPTN NQO2 NRAS NRDC NRGN NRP1 NSMCE1 NSMCE2 NSMCE4A NT5DC2 NUCB1 NUCB2 NUDC NUDT4 NUDT4B NUDT9 NUP205 NUP54 NUS1 NVL OPA1 ORMDL1 ORMDL2 OS9 OSBPL2 OSBPL8 OST4 OSTM1 OXCT1 P2RX4 P2RY2 PABIR1 PABIR2 PABPC1 PACS2 PADI2 PAFAH1B3 PARD6A PARK7 PARL PARP1 PCBD2 PCBP2 PCMTD2 PCNA PCNT PCP4 PDCD2 PDCD4 PDCD6 PDE12 PDHB PDK1 PDXK PDZD11 PEA15 PEAR1 PEDS1 PELP1 PEX12 PEX16 PFDN5 PFKFB2 PFKFB3 PFKL PFN1 PGAM5 PGAP1 PGAP6 PGD PGK1 PGLS PGM1 PGM2L1 PGRMC1 PHACTR4 PHC1 PHC2 PHF3 PHF7 PHKA2 PHKG2 PHLPP1 PHRF1 PIAS2 PIGK PIGN PIGO PIGP PIGS PIK3R4 PIP4K2C PIP5K1C PITPNA PITRM1 PKIB PKN2 PLA2G12A PLA2G4B PLA2G6 PLBD2 PLCB2 PLCB3 PLD3 PLEK PLEKHA1 PLEKHM2 PLEKHM3 PLIN2 PLXDC2 PLXNB3 PLXND1 PMP22 PNO1 PNPLA7 POFUT1 POGK POGZ POLD3 POLD4 POLR1H POLR2G POLR2J POLR2J2 POLR2J3 POLR3K POMP POMT1 PON2 PON3 PPAN PPAN-P2RY11 PPAT PPFIA4 PPIB PPIG PPM1A PPM1F PPM1H PPP1CB PPP1R11 PPP1R14B PPP1R3D PPP2CA PPP2R2D PPT1 PRDM1 PRDX1 PRDX2 PRDX3 PRDX4 PRDX5 PRDX6 PRICKLE1 PRKCB PRKDC PRMT3 PROS1 PRPF19 PRPF4 PRPF40A PRPF8 PRUNE2 PSAP PSAT1 PSD4 PSIP1 PSMA3 PSMA6 PSMA7 PSMB1 PSMB2 PSMB7 PSMB8 PSMB9 PSMD10 PSMD2 PSME1 PSME2 PSMF1 PSMG2 PSMG4 PTDSS1 PTK2B PTMA PTOV1 PTPRA PTPRC PTPRM PUS3 PYCR3 PYGL PYROXD1 QARS1 R3HCC1 RAB11FIP5 RAB12 RAB18 RAB1B RAB21 RAB27A RAB31 RAB32 RAB5C RAB8A RABAC1 RABGAP1L RABGGTB RABL3 RAE1 RALGAPA1 RAMP1 RAN RANBP1 RANBP6 RAP2A RAP2B RASA4 RASA4B RASGRF2 RASGRP3 RASSF3 RBBP7 RBM10 RBM12 RBMS1 RCBTB1 RCBTB2 RCC2 RCOR1 REEP3 RENBP REST RETSAT REXO2 RFC1 RFC2 RGS1 RHBDD2 RHBDF1 RHEB RHOC RING1 RINL RMND5A RNASEH2B RNASEK RNASET2 RNF103-CHMP3 RNF115 RNF149 RNF150 RNF166 RNF187 RNF40 RNF41 RNF7 RNFT1 RNPEP RNPEPL1 ROMO1 ROPN1L RPL10 RPL10A RPL12 RPL13 RPL13A RPL14 RPL15 RPL18A RPL22 RPL23 RPL24 RPL27A RPL30 RPL31 RPL34 RPL35 RPL35A RPL36AL RPL37 RPL37A RPL38 RPL39 RPL4 RPL5 RPL6 RPL7 RPL8 RPLP0 RPLP1 RPLP2 RPN2 RPP14 RPRD1B RPS10 RPS11 RPS14 RPS15 RPS15A RPS16 RPS17 RPS18 RPS19 RPS2 RPS20 RPS21 RPS24 RPS25 RPS26 RPS27A RPS27L RPS28 RPS29 RPS3 RPS4Y1 RPS5 RPS6KC1 RPS8 RPS9 RRAGC RRAS RRAS2 RRM1 RRM2B RRP1 RRP8 RTN3 RTP4 RTTN RUFY1 RXRB S1PR1 SACM1L SAMM50 SAMSN1 SAP130 SAP25 SAP30BP SARS1 SAT1 SBNO1 SCAF11 SCAI SCAMP4 SCAND1 SCARB2 SCARF2 SCD SCLT1 SCP2 SCPEP1 SCRN3 SCYL1 SDC3 SDCBP SDF2L1 SDF4 SDHA SDHAF1 SDHAF2 SEC13 SEC23A SEC24A SEC24B SEC63 SEH1L SEL1L SENP1 SENP5 SENP7 SERP1 SERPINE2 SETD1A SETD3 SETX SF3B2 SF3B5 SFR1 SFT2D3 SGCB SGPL1 SH3BGRL3 SH3KBP1 SHARPIN SHC1 SHISA5 SHKBP1 SHMT1 SIAE SIAH2 SIDT2 SIGLEC1 SIGLEC6 SIGLEC8 SIKE1 SIL1 SIN3B SIPA1L1 SIPA1L2 SIRT2 SIVA1 SLAMF9 SLC11A1 SLC12A2 SLC15A2 SLC15A3 SLC16A10 SLC16A3 SLC17A5 SLC1A2 SLC23A2 SLC25A25 SLC25A28 SLC25A3 SLC25A32 SLC25A39 SLC25A5 SLC30A1 SLC30A7 SLC31A1 SLC35B3 SLC35C1 SLC35E1 SLC37A2 SLC38A1 SLC38A2 SLC39A1 SLC39A14 SLC44A1 SLC44A2 SLC6A6 SLC9A6 SLC9D1 SLU7 SLX4 SMARCD1 SMARCD2 SMC1A SMC6 SMG6 SMN1 SMN2 SMO SMPD4 SMU1 SMYD5 SNAP47 SNAPC1 SNCAIP SND1 SNF8 SNRNP200 SNRPB SNRPD1 SNRPD2 SNRPD3 SNX1 SNX10 SNX16 SNX25 SNX3 SOAT1 SOCS6 SOD1 SORL1 SOS2 SP110 SP2 SPARCL1 SPC25 SPEG SPG7 SPHK2 SPNS2 SPOCK1 SPOP SPP1 SQSTM1 SRA1 SREBF2 SRGN SRM SRPK1 SRPK2 SRPRB SRRD SSH1 SSNA1 SSR4 SSU72 SSX2IP ST14 ST20-MTHFS ST6GAL1 ST7 ST8SIA6 STAG2 STAM2 STAT1 STAT2 STAT5B STAU1 STAU2 STIM2 STRADA STRN STRN4 STUB1 STX12 STX6 STX7 SUGP2 SULF2 SUMF1 SUMF2 SUMO3 SUN2 SURF1 SWAP70 SWI5 SYCP3 SYNCRIP SYNGR1 TAB1 TAF1C TAF5 TAGLN2 TANK TAOK3 TAPBP TBC1D13 TBC1D20 TBC1D8 TBCC TBCD TBXAS1 TCEA2 TCEAL1 TCEAL8 TCF19 TCIRG1 TCOF1 TEC TECPR1 TECPR2 TECR TEP1 TET2 TEX261 TF TFPI TGFBR2 THBS1 THUMPD1 THUMPD2 TIMM13 TIMM8B TIMM9 TIMP2 TIPRL TKT TLCD2 TLK1 TLN2 TLR2 TM2D3 TM7SF3 TMBIM1 TMBIM4 TMC6 TMCC2 TMCC3 TMED2 TMED3 TMEM101 TMEM106A TMEM123 TMEM147 TMEM14C TMEM154 TMEM160 TMEM175 TMEM176A TMEM18 TMEM184B TMEM208 TMEM214 TMEM43 TMEM50B TMEM65 TMF1 TMOD1 TMSB4Y TNFAIP3 TNIP2 TNS3 TOLLIP TOMM7 TOP2A TOP3A TOR1AIP2 TOR1B TP53INP2 TPD52 TPI1 TPP1 TPR TPRG1L TPRN TPT1 TRAPPC2L TRAPPC4 TREM2 TRIM24 TRIM25 TRIM27 TRIM28 TRIM32 TRIM41 TRIOBP TRMT2B TRMT6 TSC2 TSEN2 TSFM TSG101 TSGA10 TSLIG3C TSPAN31 TSPO TSPYL1 TSSC4 TTC17 TTC38 TTF1 TTF2 TTR TUBA1C TUBB TULP4 TUSC2 TUSC3 TXLNA TXN TXNDC16 TXNDC17 TXNL4A TYROBP UAP1 UBA6 UBAC2 UBE2B UBE2D2 UBE2D3 UBE2E1 UBE2G1 UBE2M UBE2Q1 UBE2R2 UBE3B UBE4B UBL5 UBP1 UBQLN2 UBXN1 UBXN8 UCKL1 UCP2 UFC1 UPF2 UPP2 UQCR10 UQCR11 UQCRB UQCRFS1 UQCRHL UQCRQ URM1 USE1 USF2 USO1 USP12 USP16 USP30 USP32 USP34 USP47 USP5 VAMP3 VANGL2 VARS1 VBP1 VDAC1 VDAC2 VEGFB VEZT VKORC1 VMA21 VPS13C VPS16 VPS18 VPS26A VPS29 VPS37C WASL WDFY1 WDR12 WDR35 WDR36 WDR41 WDR53 WDR55 WDR82 WDR83 WDR91 WIPF2 WLS WRNIP1 WWOX WWP1 XAF1 XPA XPNPEP1 XRCC4 XYLT2 YIF1A YIPF5 YTHDC2 YY1AP1 ZBP1 ZBTB10 ZBTB22 ZBTB33 ZBTB34 ZBTB44 ZBTB49 ZC3H10 ZC3H12A ZC3HAV1 ZC4H2 ZCCHC10 ZCCHC24 ZCWPW1 ZDHHC16 ZDHHC18 ZDHHC21 ZDHHC3 ZDHHC4 ZFAND2B ZFP30 ZFP36 ZFR ZFYVE21 ZHX1 ZMIZ2 ZMPSTE24 ZMYM4 ZNF106 ZNF189 ZNF195 ZNF236 ZNF260 ZNF266 ZNF274 ZNF280C ZNF326 ZNF354A ZNF394 ZNF397 ZNF420 ZNF426 ZNF519 ZNF524 ZNF641 ZNF654 ZNF655 ZNF692 ZNF747 ZNF764 ZNF830 ZNHIT1 ZNRF2 ZSWIM1 ZZZ3

Column: 12974_2022_2604_MOESM2_ESM.xlsx-Table_S2-Unnamed_5
Genes (9): ABCA7 ANK1 BIN1 CDH23 DIP2A RHBDF2 RPL13 SERPINF1 SERPINF2

Column: 12974_2022_2604_MOESM2_ESM.xlsx-Table_S2-Unnamed_6
Genes (17): ABCC4 AOAH ARHGAP22 CPED1 CSGALNACT1 CX3CR1 FOXP2 FRMD4A IGSF21 ITPR2 KHDRBS3 PRDM11 PRKCA SLC9A9 SRGAP1 SRGAP2 ST6GALNAC3

Column: 12974_2022_2604_MOESM2_ESM.xlsx-Table_S2-Unnamed_7
Genes (36): ADARB1 ARID5B ASAP1 ATG7 CADM1 CD83 CD9 COLEC12 CPM DPYD DSCAM ELL2 EYA2 FMNL2 GAS7 GLDN GPNMB IQGAP2 LPL MITF MSR1 MYO1E NPL OLR1 PADI2 PPARG PRKCE PTPRG RGCC SAMD4A SLC11A1 SPP1 STARD13 TPRG1 TRHDE XYLT1

Column: 12974_2022_2604_MOESM2_ESM.xlsx-Table_S2-Unnamed_8
Genes (90): ACER3 ACSL1 ADAMTS17 ADGRE2 ALPK1 ANOS1 ARHGAP26 BACH1 BCL6 BIN1 CACNA1A CD163 CD226 CDK6 CHST11 CHSY1 CPA6 CPM DENND3 DPYD DSCAM ELL2 EPSTI1 FAM110B FKBP5 FLVCR2 FMN1 FMNL2 GAREM1 GLDN HDAC4 HEG1 HIF1A HIVEP3 IL17RA IL4R IPCEF1 ITGAV JDP2 KCNIP1 KCNQ3 KLHL6 LAP3 LDLRAD4 LIMK2 MB21D2 MCF2L NCK2 NIBAN1 NLRC5 OLR1 PADI2 PHC2 POU2F2 PPARG PTPN2 RAB31 RASSF4 RB1 RNF149 RPS6KA2 RTTN RUNX1 SAMSN1 SDK1 SH3RF3 SH3TC1 SHISAL2A SLA SLC11A1 SLC1A3 SLC25A37 SLC2A5 SOCS6 SPATA6 SPP1 SPTLC2 STAT1 STAT3 SYTL3 TBC1D14 TBC1D16 TGFBR1 TLR2 TMED8 TMEM163 TRERF1 TYMP VSIG4 XYLT1

Column: 12974_2022_2604_MOESM2_ESM.xlsx-Table_S2-Unnamed_9
Genes (86): ADAM10 ADAM28 ADGRB3 AFF3 AKT3 ANK3 ANKRD44 AOAH ARHGAP15 ARL5A BANK1 BLNK CACNB4 CCDC7 CDH23 CPED1 CX3CR1 CXADR DAB1 DLEU7 DPP10 ELMO1 EYA2 FCHSD2 FOXP1 FOXP2 GPC5 GPM6A GRID2 GUCY1A1 H1-4 IGF1R IMMP2L KANSL1 KCNIP4 LRP1B LRRC4C LSAMP MAP4K4 MBNL1 MRC1 MYO5A NAALADL2 NALF1 NCAM1 NCMAP NCOA2 NHS NPAS3 NR3C1 NR3C2 NRG3 NRIP1 NRXN1 OSBPL3 PBX1 PBX3 PCDH9 PEAK1 PICALM PID1 PLCG2 PRDM11 PTPRG RAPH1 RGS12 RORA SLC40A1 SLC9A9 SLIT2 SRGAP2B SSBP2 STRBP TCF4 THRB TMEM71 TNRC6B TOX TPCN1 TVP23A UNC5C UTRN UVRAG ZBTB20 ZFP36L1 ZNF710

Column: 12974_2022_2604_MOESM2_ESM.xlsx-Table_S2-Unnamed_10
Genes (57): ABCA7 ABI3 ACE ADAM10 ADAMTS1 ADAMTS4 ALPK2 APH1B APOE BCKDK BIN1 CASS4 CCN2 CD2AP CD33 CELF1 CLNK CLU CNTNAP2 CR1 CSTF1 CYB561 ECHDC3 EED EPHA1 FERMT2 GPR141 HESX1 HLA-DQA1 HLA-DRB1 HS3ST1 IL34 INPP5D IQCK KAT8 MEF2C MS4A2 MS4A6A NYAP1 OARD1 PICALM PILRA PLCG2 PSMC3 PTK2B SCIMP SLC24A4 SORL1 SPI1 SPPL2A TREM2 TREML2 TSPOAP1 UNC5CL USP6NL WWOX ZCWPW1

Column: 12974_2022_2604_MOESM2_ESM.xlsx-Table_S2-Unnamed_11
Genes (220): AARS1 ACSS2 ADAMTS9 ADAR AFTPH AGRN AIDA AIF1 ALDH1L1 ANKLE2 AOAH APOBEC3B APOD APOOL AREL1 ASB13 ASCC3 ASNS ASS1 ATP10A ATP8B4 AXL B2M BST2 C2 C3 CALHM6 CARS1 CCDC86 CCL13 CCL2 CCL5 CCL8 CCRL2 CD180 CD274 CD40 CD47 CD69 CD72 CD74 CD86 CDHR4 CFB CHAC1 CLEC2D CLIC5 CMPK2 CMTR1 CNP COCH CORO2A CP CXCL9 CYBB DAXX DBNL DCK DCP2 DDIT3 DDX60 DHX58 DNMT3A DTX3L DUSP28 EIF2AK2 ENPP4 EPSTI1 ERAP1 FABP3 FGL2 FRMD4A GATM GBP2 GBP3 GBP4 GBP6 GCH1 HAP1 HCK HLA-A HLA-E HLA-G IFI16 IFI35 IFI44 IFIH1 IFIT1B IFIT2 IFIT3 IL15 IL18 IL18BP IL1RN IL2RG IRF1 IRF7 IRF9 IRGM ISG15 ISG20 ISOC1 ITPR1 KDR KIF5C LGALS3BP LIPG LMO2 LST1 LY6E MITD1 MLKL MMP13 MOV10 MPEG1 MTHFD2 MTHFR MX1 NAA25 NAMPT NCAPG2 NLRC5 NMI NRN1L NT5C3A OAS1 OAS2 OAS3 OASL OGFR P2RY14 PARP10 PARP11 PARP12 PARP14 PARP3 PARP9 PDE7B PHF11 PHGDH PIK3AP1 PLEKHA4 PML PRPF38A PRR5L PSMB10 PSMB8 PSMB9 PSME1 PSME2 RASD2 RIGI RNASE6 RNF135 RNF213 RNF31 RSAD2 RTP4 SAMD9L SAMHD1 SASS6 SDC3 SDSL SETDB2 SGCB SHISA5 SIGLEC1 SLAMF7 SLAMF8 SLAMF9 SLC12A9 SLC25A22 SLC2A6 SLC7A1 SLFN13 SLFN5 SP110 SP140 SPPL2A STARD3 STAT1 STAT2 STOML1 TAP1 TAP2 TAPBP TAPBPL TCOF1 TDRD7 TENT5A TGM2 THEMIS2 TIMD4 TIMELESS TLR3 TMCC3 TMEM106A TMEM171 TMEM184B TMEM229B TNFSF10 TOR1AIP1 TOR3A TPMT TPST1 TRAFD1 TREX1 TRIB3 TRIM14 TRIM21 TRIM25 TRIM5 TSPO UBE2L6 VNN1 XAF1 XDH ZBP1 ZC3HAV1 ZNFX1

Column: 12974_2022_2604_MOESM2_ESM.xlsx-Table_S2-Unnamed_12
Genes (137): ACER3 ADAR ANXA5 APLP2 APOBEC1 APOBEC3B APOE AXL B2M BST2 CAPG CASP4 CCDC86 CCL2 CD52 CD63 CD74 CD83 CD9 CLEC7A CNP CSF1 CST7 CTSB CTSC CTSS CTSZ CXCL16 DCK DDX60 DHX58 DPP7 DTX3L EIF2AK2 EPSTI1 ETNK1 FCGR1A FCGR3A FCGR3B FGL2 FTH1 GBP6 GPR84 GRN HCK HERC6 HLA-A HLA-E HLA-G IFI16 IFI27L2 IFI35 IFIH1 IFIT1B IFIT2 IFIT3 IFITM1 IFITM2 IFITM3 IL15RA IRF1 IRF7 IRF9 IRGM ISG20 LACC1 LGALS13 LGALS16 LGALS3BP LGALS9B LY6E LYZ MAP3K8 MILR1 MX1 NAMPT NLRC5 NMI NPC2 OAS1 OAS2 OGFR PARP10 PARP12 PARP14 PARP9 PDCD1 PFKFB3 PHF11 PIK3AP1 PML PSMB8 PSMB9 PSME1 PSME2 PTTG1 PTTG2 RIGI RNASE6 RNF114 RNF213 RPLP0 RTP4 SAMD9L SAMHD1 SDC3 SHISA5 SLAMF8 SLAMF9 SLC25A22 SLFN12 SLFN12L SLFN13 SLFN5 SP110 SP140 STAT1 STAT2 TAP1 TLR3 TMEM106A TMEM184B TOR3A TRAFD1 TRIM14 TRIM25 TRIM34 TRIM5 TRIM6-TRIM34 TSPO UBA7 UBE2L6 USP18 XAF1 ZBP1 ZC3HAV1 ZNFX1

Column: 12974_2022_2604_MOESM2_ESM.xlsx-Table_S2-Unnamed_13
Genes (163): ADAM10 ADAM17 APAF1 APBB1 APH1A APOE APP ATF6 ATP2A1 ATP2A2 ATP2A3 ATP5F1A ATP5F1B ATP5F1C ATP5F1D ATP5F1E ATP5MC1 ATP5MC2 ATP5MC3 ATP5PB ATP5PD ATP5PF ATP5PO BACE1 BACE2 BAD BID CACNA1C CACNA1D CACNA1F CACNA1S CALM1 CALM2 CALM3 CALML3 CALML5 CALML6 CAPN1 CAPN2 CASP3 CASP7 CASP8 CASP9 CDK5 CDK5R1 CHP1 CHP2 COX4I1 COX4I2 COX5A COX5B COX6A1 COX6A2 COX6B1 COX6B2 COX6C COX7A1 COX7A2 COX7A2L COX7B COX7B2 COX7C COX8A COX8C COXFA4 COXFA4L2 CYC1 CYCS EIF2AK3 ERN1 FADD FAS GAPDH GNAQ GRIN1 GRIN2A GRIN2B GRIN2C GRIN2D GSK3B HSD17B10 IDE IL1B ITPR1 ITPR2 ITPR3 LPL LRP1 MAPK1 MAPK3 MAPT MME MT-ATP6 MT-ATP8 MT-CO1 MT-CO2 MT-CO3 MT-CYB NAE1 NCSTN NDUFA1 NDUFA10 NDUFA2 NDUFA3 NDUFA5 NDUFA6 NDUFA7 NDUFA8 NDUFA9 NDUFAB1 NDUFB1 NDUFB10 NDUFB2 NDUFB3 NDUFB4 NDUFB5 NDUFB6 NDUFB7 NDUFB8 NDUFB9 NDUFC1 NDUFC2 NDUFS1 NDUFS2 NDUFS3 NDUFS4 NDUFS5 NDUFS6 NDUFS7 NDUFS8 NDUFV1 NDUFV2 NDUFV3 NOS1 PLCB1 PLCB2 PLCB3 PLCB4 PPP3CA PPP3CB PPP3CC PPP3R1 PPP3R2 PSEN1 PSEN2 PSENEN RYR3 SDHA SDHB SDHC SDHD SNCA TNF TNFRSF1A UQCR10 UQCR11 UQCRB UQCRC1 UQCRC2 UQCRFS1 UQCRH UQCRHL UQCRQ

Column: 12974_2022_2604_MOESM2_ESM.xlsx-Table_S2-Unnamed_14
Genes (56): APOE ARPC1B AXL B2M C1QA C1QB C1QC C4A C4B CD63 CD9 CLU CSF1R CST3 CTSA CTSB CTSD CTSH CTSS CTSV CTSZ CX3CR1 CYBA FCER1G FCGR2A FCGR2C FCRL2 FCRL3 GFAP GNS GPX4 GRN GUSB HEXA HEXB HLA-A IGFBP5 ITGB5 ITM2B LAPTM5 LGALS3BP LGMN LY86 LYZ MAN2B1 MPEG1 NPC2 OLFML3 PLEK PRDX6 RPL18A S100A6 SERPINA3 TREM2 TYROBP VSIR

Column: 12974_2022_2604_MOESM2_ESM.xlsx-Table_S2-Unnamed_15
Genes (19): ABCA1 C1QB C4B CDC14A CTSS GFAP GPR137C IL36R OR5V1 PKIA PNCK PPP2R3A QPCT RASGRF2 SLC14A1 STMN4 THBS4 THY1 ZCCHC12
